Gene lists read by software from the paper's tables and supplementary files (Rummagene). Names were converted to human gene symbols, whatever the organism studied; row order is not kept.

Genes (5): ESRRA, GAPDH, KLF15, NRF1, TFAM
Column: 41420_2026_3235_MOESM3_ESM.docx-0-Gene

Paper: PMC13572412
